Paper: PMC7555724
Source: Rummagene, which extracts columns of genes from supplementary tables. Genes are given as human symbols even where the study used another organism, and not in the table's order.

Column: life-10-00216.nxml--Gene
Caption: context of tumor vs. surrounding, ostensibly normal tissue in diabetic and non-diabetic cohorts, respectively (**Table 3**)  Gene expression differences between the tumor and its surrounding tissues from diabetic and non-diabetic patientsGeneCDK2CDC25ADUSP14CSF1RSMAD3BMP5MMP7AXIN1COL1A1FZD7CYP19A1ELK4S100A12SLC44A2CTGFRGS2AREGCCL2TGFB3CD86PCK2STAT6PTPRC
Genes (44): AREG, AXIN1, CCL2, CCN2, CD86, CDC25A, CDK2, CDKN1C, CEBPB, COL1A1, COL1A2, COL3A1, CSF1R, CTBP2, DRD2, DUSP14, ELK4, F2R, FZD7, GNAS, ICAM1, LPAR2, LRP5, MAPK9, MMP10, MMP7, PCK2, PLAU, PMAIP1, PPARG, PTPRC, PYGO1, RGS2, S100A12, SERPINE1, SH2B1, SLC44A2, STAT6, TLR2, TLR6, TNFAIP3, TP53I3, WNT16, WNT7A

Column: life-10-00216.nxml--Panel_A_Diabetic_Group
Genes (19): AREG, AXIN1, CCL2, CCN2, CD86, CDC25A, CDK2, COL1A1, CYP19A1, DUSP14, ELK4, FZD7, MMP7, PTPRC, RGS2, S100A12, SLC44A2, STAT6, TGFB3

Column: life-10-00216.nxml--Unnamed_3
Genes (19): AREG, AXIN1, BMP5, CCL2, CCN2, CD86, COL1A1, CYP19A1, ELK4, FZD7, MMP7, PCK2, PTPRC, RGS2, S100A12, SLC44A2, SMAD3, STAT6, TGFB3
